Source: Rummagene, which extracts columns of genes from supplementary tables. Genes are given as human symbols even where the study used another organism, and not in the table's order.

Genes (8): EGFR, SPN, CD99, MYH11, MME, KRT19, GFAP, NCAM1
Column: CAM4-10-1120.nxml--Antibody_1
Caption: Immunohistochemistry was performed in 135 cases. The results are shown in Table **4**  Immunohistochemistry resultsCK19CD56P40Bcl−2SMMHCCK20CD43TTF−1Napsin AK903CD10E‐cadherinCD99GFAPEGFR

Paper: PMC7897951
